Paper: PMC9203260
Gene lists read by software from the paper's tables and supplementary files (Rummagene). Names were converted to human gene symbols, whatever the organism studied; row order is not kept.

Column: 345_2022_4061_MOESM2_ESM.xlsx-variants-samples-GENES
Caption: Supplementary file2 (XLSX 40 KB)
Genes (56): AKT2, ARID1A, ATM, ATRX, AXL, BAP1, BRAF, BRCA1, BRCA2, CCND1, CCNE1, CDK12, CDKN2A, CREBBP, CTNNB1, ERBB2, ERBB3, ERCC2, FANCA, FBXW7, FGF19, FGF3, FGFR1, FGFR3, HNF1A, HRAS, KRAS, MAP2K4, MDM2, MET, MTOR, MYCL, MYCN, NBN, NF1, NF2, NOTCH1, NOTCH3, NTRK1, PALB2, PDGFRA, PIK3CA, POLE, PTEN, RAD50, RAD51C, RB1, RET, RNF43, SLX4, SMARCA4, SMARCB1, STK11, TERT, TP53, TSC1
